Paper: PMC12373899
Source: Rummagene, which extracts columns of genes from supplementary tables. Genes are given as human symbols even where the study used another organism, and not in the table's order.

Column: 41467_2025_62784_MOESM4_ESM.xlsx-FigureS18b-FigureS18b
Genes (929): A2M ABCC9 ABCG2 ABHD3 ABLIM1 ABLIM3 ABTB2 ACHE ACKR3 ACVR1C ADAM12 ADAM28 ADAMTS19 ADAMTS3 ADAMTS5 ADAMTS6 ADAMTSL1 ADAMTSL3 ADARB2 ADCY2 ADGRV1 AGBL4 AIF1 AK5 ALCAM ALK ANGPT1 ANGPT2 ANKFN1 ANKRD33B ANO4 ANO5 AOAH APBB1IP APBB2 APOC1 APOC2 APOD APOE APOLD1 ARFGEF3 ARHGAP1 ARHGAP20 ARHGAP24 ARHGAP25 ARHGAP26 ARHGAP28 ARHGAP29 ARHGAP42 ARHGEF28 ARID5B ARPP21 ASCC1 ASIC2 ASPM ASTN2 ATAD2 ATG10 ATP1A2 ATP2B4 ATP2C2 ATP8B1 ATRNL1 B2M B3GNT5 BAALC BAG3 BCAN BCAS1 BCHE BCL11B BHLHE41 BICC1 BMP3 BMPER BMPR1B BNC2 BRINP1 BRINP2 BRINP3 BRIP1 BTG2 C3 C3AR1 C8orf34 CA10 CA12 CACNA1A CACNA1C CACNA1D CACNA2D3 CACNB2 CACNG2 CACNG3 CADPS CALB2 CALCA CALN1 CAMK2D CAMKMT CARMIL1 CCBE1 CCDC102B CCDC125 CCDC80 CCDC85A CCK CCL2 CCL3 CCL4L2 CCNB1 CCNB2 CCR1 CD36 CD53 CD55 CD74 CD83 CD84 CDC14B CDC20 CDH10 CDH12 CDH13 CDH18 CDH20 CDH8 CDK14 CDK6 CDR2 CELF2 CELF4 CENPE CENPF CENPP CEP112 CEP83 CFAP43 CHD7 CHL1 CHRM2 CHRM3 CHST11 CHST15 CHST9 CHSY3 CIT CLMP CLSTN2 CLU CNKSR3 CNTN1 CNTN3 CNTN4 CNTN5 CNTNAP2 CNTNAP3 CNTNAP4 CNTNAP5 COBL COBLL1 COL11A1 COL12A1 COL15A1 COL19A1 COL1A2 COL20A1 COL24A1 COL25A1 COL4A1 COL4A2 COLEC12 CPNE8 CPVL CRADD CRB1 CREB5 CRY1 CRYAB CSF1 CSF1R CSGALNACT1 CSMD1 CSMD2 CSMD3 CST3 CTNNA3 CTSB CTSC CTSL CX3CR1 CXCL14 CXCL8 CXCR4 CYBA CYTIP CYYR1 DAB1 DACH1 DBI DCC DCDC2 DCLK2 DCN DDAH1 DENND2A DGKB DHRS9 DIAPH3 DIO2 DISC1 DLC1 DLG2 DLGAP2 DLL3 DLX1 DLX5 DLX6 DNAH11 DNAH14 DNAJA4 DOCK10 DOCK2 DOCK8 DOCK9 DOK5 DPF3 DPH6 DPP10 DPY19L1 DPYD DRC8 DSCAML1 DTNA EBF1 EBF3 ECT2 EDIL3 EDNRA EEPD1 EFNA5 EGFR EGR1 EHD4 ELF1 ELFN1 ELL2 ELMO1 ELMOD1 ELOVL5 EML6 EMP1 ENPP6 ENTREP1 ENTREP2 EOMES EPB41L2 EPHA6 EPHA7 ERBB4 ERG ESRRG ETV1 ETV6 EVA1C EVI2A EYA1 F3 FABP5 FABP7 FAM135B FAM149A FAM222A FAM222B FAM81A FANCC FAR2 FAT3 FBN2 FBXL17 FBXL7 FBXO16 FBXO32 FCGRT FGD3 FGD6 FGF12 FGF14 FHIT FIGN FKBP7 FLI1 FLRT2 FLT1 FMN1 FN1 FOS FOSB FOXO1 FOXP1 FOXP2 FRAS1 FSTL4 FSTL5 FYB1 GAB1 GABRA2 GABRB1 GABRB2 GABRG3 GAD1 GAD2 GADD45B GALNT13 GALNT14 GALNT17 GALNTL6 GAN GAS2 GAS2L3 GAS7 GCH1 GCNT2 GFAP GFRA1 GHR GLI3 GLIS3 GLYATL2 GNA14 GNAL GNB4 GNG12 GOLPH3L GPC5 GPC6 GPNMB GPR132 GPR17 GPR183 GPR39 GRAMD1B GREB1 GRIA1 GRIA4 GRID2 GRIK1 GRIK2 GRIK3 GRIK4 GRIN2A GRIN2B GRIN2D GRIN3A GRIP1 GRIP2 GRM1 GRM3 GRM5 GRM7 GRM8 GTSE1 GUCY1A2 GULP1 H2AC6 HBB HCN1 HELB HES1 HLA-DPB1 HLA-DRA HLA-DRB1 HLA-E HMCN1 HMGA2 HMGB2 HMGCS1 HMOX1 HOPX HPGDS HRH2 HS3ST2 HS3ST3A1 HS3ST4 HS3ST5 HS6ST3 HSPB1 HSPD1 HSPH1 ID2 ID4 IER2 IER3 IFITM3 IGF1 IGFBP5 IGFBP7 IGSF21 IL1RAP IL6R IMMP2L INHBA INPP4B INSIG1 IPCEF1 IQGAP2 IQSEC1 IRAK2 IRAK3 IRF8 ITGA1 ITGA2 ITIH5 ITPR1 ITPR2 JAG1 KANK1 KAT2B KAZN KCNB2 KCNC2 KCNH1 KCNH5 KCNH8 KCNIP1 KCNIP4 KCNJ3 KCNJ6 KCNMA1 KCNMB2 KCNN2 KCNQ5 KCTD16 KCTD8 KHDRBS2 KHDRBS3 KIAA1217 KIAA1958 KIF11 KIF14 KIF18A KIF18B KIF26B KIRREL3 KITLG KLF2 KLHDC8A KLHL1 KLHL32 KLHL6 KNL1 KYNU LAMA4 LAPTM5 LCP1 LCP2 LDB2 LDLRAD3 LEF1 LGALS1 LGMN LGR4 LGR6 LHFPL3 LHFPL6 LHX1 LHX6 LIMA1 LIMCH1 LINGO2 LIPG LMO3 LMO7 LPCAT2 LPL LRFN5 LRIG1 LRMDA LRP1B LRRC1 LRRC3B LRRC4C LRRIQ1 LRRK1 LRRTM3 LSAMP LTBP1 LURAP1L LUZP2 LYN LYPD6B LYZ MACROD2 MACROH2A2 MAF MAGI1 MAML2 MAML3 MAN1A1 MAP3K1 MAP3K14 MAP3K21 MAP3K5 MAST4 MBP MCC MCF2L2 MCTP1 MCUB MDGA2 MECOM MED12L MEF2C MERTK METAP1D MFAP3L MFSD2A MGAT4C MGMT MITF MKI67 MNDA MOB3B MOXD1 MRC2 MSMO1 MT1E MT2A MT3 MTFMT MTUS1 MTUS2 MYO16 MYO1B MYO1E MYOF MYRIP NAALADL2 NAMPT NCALD NCAM2 NCKAP5 NDNF NEBL NECAB1 NEFL NEFM NEGR1 NEK10 NELL1 NETO1 NETO2 NFATC2 NFKB1 NFKBID NID1 NIM1K NKAIN2 NLRP3 NMD3 NPAS1 NPAS3 NPL NPTX2 NPY NR2F2 NR3C1 NR3C2 NR4A1 NR4A2 NR4A3 NRCAM NRG1 NRG3 NRIP3 NRP1 NRP2 NRXN3 NTN1 NTN4 NTNG1 NTRK2 NUF2 NUSAP1 NWD2 NXPH1 NXPH2 NYAP2 OLFM3 OLIG1 OLR1 OPCML OSBPL10 OXR1 P2RY12 P2RY14 P3H2 PACRG PALLD PALM2AKAP2 PAM PAPSS2 PARD3 PARD3B PBX3 PCBP3 PCDH15 PCDH17 PCDH7 PCDH9 PCP4 PCSK2 PCSK5 PCSK6 PDE1A PDE1C PDE3A PDE3B PDE4B PDE7B PDE8A PDGFB PDGFC PDGFD PDGFRA PDK4 PDLIM3 PDLIM5 PDZD2 PDZRN3 PDZRN4 PEAK1 PECAM1 PENK PEX5L PID1 PIEZO2 PIP5K1B PLA2G4A PLAU PLCB4 PLCH1 PLCL1 PLCXD3 PLD1 PLD5 PLEK PLEKHG1 PLEKHH2 PLPP3 PLXDC1 PLXDC2 PLXNA4 POLE2 PON2 POU6F2 PPFIBP1 PPM1H PPP1R17 PRDM1 PRELID2 PREX2 PRICKLE1 PRICKLE2 PRKAA2 PRKCA PRKCB PRKD1 PRKG1 PRMT8 PROS1 PROX1 PRR16 PRRX1 PRSS12 PTCHD4 PTGDS PTN PTPRB PTPRC PTPRG PTPRJ PTPRK PTPRM PTPRR PTPRT PTPRZ1 PTTG1 PXDNL QKI RAB20 RAB31 RAB3C RAD51B RALYL RANBP17 RAPGEF5 RASGEF1B RASGRF2 RASGRP3 RASSF3 RASSF8 RBM20 RBMS1 RBMS3 RCAN2 RELN RFTN2 RFX4 RGCC RGS1 RGS5 RGS6 RGS7 RHOJ RILPL2 RIMS1 RIMS2 RIN2 RIPOR2 RIT2 RNASET2 ROBO2 ROR1 RORA RORB RPH3A RRM2 RTN4IP1 RTTN RUNX1 RUNX1T1 RYR2 RYR3 SAMD12 SAMD3 SAMD4A SAMSN1 SASH1 SATB2 SBNO2 SCGN SCN1A SCN9A SCRG1 SDK1 SDK2 SEMA3E SEMA5A SEMA6D SERPINB9 SERPINI1 SEZ6L SFMBT2 SFRP1 SFRP2 SGCD SGCZ SH2B3 SH3D19 SH3RF1 SHC4 SHISA6 SHISA9 SHROOM3 SIAH3 SIPA1L1 SKAP2 SLAIN1 SLC16A10 SLC16A4 SLC1A1 SLC1A3 SLC24A2 SLC24A3 SLC2A1 SLC2A13 SLC2A3 SLC35F1 SLC35F3 SLC38A11 SLC44A5 SLC4A4 SLC5A8 SLC6A1 SLC7A2 SLC9A2 SLC9A9 SLCO1C1 SLCO2B1 SLCO4C1 SLIT1 SLIT2 SLIT3 SMC4 SMOC1 SNTG1 SNTG2 SORCS1 SORCS3 SOX6 SP8 SP9 SPARC SPARCL1 SPATA6 SPATS2L SPHKAP SPOCK1 SPOCK3 SPON1 SPP1 SPSB1 SPSB4 SRGN SRRM3 SST SSTR2 ST18 ST6GALNAC3 ST6GALNAC5 ST8SIA5 STARD13 STEAP1B STK3 STK32A STK32B STK33 STX8 STXBP5L STXBP6 SUGCT SVEP1 SYBU SYN2 SYN3 SYNDIG1 SYNPR SYT16 SYT17 TAGAP TATDN3 TBC1D16 TBXAS1 TCF7L2 TENM2 TENM3 TEX14 TFPI TGFB2 TGFBR2 THRB THSD7A THSD7B TIMP3 TIPE3 TLE4 TMEFF2 TMEM123 TMEM132B TMEM132C TMEM132D TMEM163 TMEM232 TMEM38A TMTC1 TMTC2 TNC TNFRSF1B TNFSF18 TNR TNS3 TOP2A TOX TOX2 TPD52 TPK1 TPST1 TPX2 TREM2 TRERF1 TRPC4 TRPM3 TRPS1 TSC22D2 TSHZ2 TSPAN12 TTYH1 TYROBP UBASH3B UBE2C UBE2E2 UBE3D UNC13C UNC5C UPP2 USP20 UST UTRN VAT1L VAV3 VCL VIM VIPR2 VSTM2A VSTM4 VWC2 VWC2L WLS WNT5A WWOX WWTR1 XKR4 XRCC4 XYLT1 YAP1 YBX3 ZBTB16 ZEB1 ZFHX3 ZFP36 ZFP36L1 ZFPM2 ZNF331 ZNF385B ZNF385D ZNF521 ZNF536 ZNF804B
